Paper: PMC11662024
Source: Rummagene, which extracts columns of genes from supplementary tables. Genes are given as human symbols even where the study used another organism, and not in the table's order.

Column: 41419_2024_Article_7308.nxml-Table_1-Characteristics
Genes (23): ASXL1, CBL, CEBPA, DNMT3A, ETV6, EZH2, FLT3, IDH1, IDH2, JAK2, KIT, KMT2A, NPM1, NRAS, PHF6, RUNX1, RUNX1T1, SETBP1, SRSF2, TET2, TP53, U2AF1, WT1
